Paper: PMC4105142
Source: Rummagene, which extracts columns of genes from supplementary tables. Genes are given as human symbols even where the study used another organism, and not in the table's order.

Column: v1.xml-Table_1-Stimulus_Gene
Genes (9): IL6 P4HTM IL13 ROS1 IRF6 TGFB1 VHL RHBDF1 NKD2
